Source: Rummagene, which extracts columns of genes from supplementary tables. Genes are given as human symbols even where the study used another organism, and not in the table's order.

Genes (10): F7, F11, F8, F5, F2, F10, F3, F12, ATP5PF, F9
Column: v1.xml-Table_I-Formulation

Paper: PMC12047738
